Source: Rummagene, which extracts columns of genes from supplementary tables. Genes are given as human symbols even where the study used another organism, and not in the table's order.

Genes (5): PRB3, BAG6, C6orf47, WHR1, GPANK1
Column: 13567_2018_619_MOESM1_ESM.docx-0-Genotype_constellationb
Caption: African green monkey kidney epithelial MA**1**  Additional file 1. Comparison of genotype constellation of porcine 174-1 (G8P[7]), PRG942 (G9P[23]), and K71 (G5P[7]) strains with other known reference genotypes

Paper: PMC6323864
